Paper: PMC9637585
Source: Rummagene, which extracts columns of genes from supplementary tables. Genes are given as human symbols even where the study used another organism, and not in the table's order.

Column: mmc2.xlsx-Sheet1-SYMBOL
Caption: expression value residuals after subtraction of the patient effect for an exhaustion-related gene set (**Table S1**)  Table S1. Exhaustion gene set
Genes (113): TRIM47, SMC2, PTPN13, CCL5, HAVCR2, MCM3, KLRG1, NFATC1, RRM2, CD200, PRDM1, TIGIT, LITAF, JAK3, NR4A2, TNFRSF1A, FIGNL1, CD244, CLIC4, IER5, CIT, ENTPD1, BTLA, TOP2A, ATF1, CST7, GZMB, RHOQ, RGS16, TBX21, CTLA4, SLC4A7, MX1, PRC1, MAD2L1, ITGA4, EOMES, CXCR5, CPSF2, CD38, CPT2, NDUFA5, TFDP1, RUNX2, TNFRSF1B, CCNB2, FASLG, LAG3, PON2, TACC3, CHEK1, LILRB4, TNFRSF4, ISG20, CCR5, ELL2, TOR3A, FOXO1, SNX10, SEC61G, GAS2, CD9, CCL3, SHKBP1, CD7, NUSAP1, SH3BGRL, IRF4, VHL, COCH, GZMA, ADAM19, S100A11, PERP, S100A6, TOX, CD160, S100A13, BATF, SPOCK2, CD80, KPNA2, FGL2, NFIL3, BUB1, PLSCR1, FYN, GPD2, ID2, ALCAM, CCL4, PDCD1, CCNB1, VAMP8, CKS2, IKZF2, GPR65, CD101, SPP1, H2AC6, ECT2, CXCL10, ITGB1, CCRL2, ANXA2, GZMK, TNFRSF9, CYFIP1, PLK4, ZFP91, S100A4, IFNG, PBX3

Column: mmc3.xlsx-Oncogenes-SYMBOL
Caption: suppressors (PAX5, RNF43, ACVR1B, PRDM1, CREBBP, BCOR1, and NF1) were significantly downregulated (Figure S10E; **Table S2**)  Table S2. Oncogene and tumor suppressor gene set
Genes (45): U2AF1, MED12, ABL1, SF3B1, IDH2, SETBP1, PIK3CA, CTNNB1, JAK1, SMO, H3-3A, NRAS, KLF4, HRAS, CSF1R, PDGFRA, KRAS, PPP2R1A, TSHR, ERBB2, RET, JAK3, GNAQ, BRAF, KIT, GNA11, NFE2L2, GNAS, CARD11, SRSF2, BCL2, CBL, MYD88, MAP2K1, FGFR3, IDH1, SPOP, DNMT3A, CRLF2, EZH2, PTPN11, DNMT1, AKT1, JAK2, MET

Column: mmc3.xlsx-Tumor_suppressor_genes-SYMBOL
Caption: suppressors (PAX5, RNF43, ACVR1B, PRDM1, CREBBP, BCOR1, and NF1) were significantly downregulated (Figure S10E; **Table S2**)  Table S2. Oncogene and tumor suppressor gene set
Genes (64): NPM1, PIK3R1, NOTCH2, KDM6A, AXIN1, NF1, BAP1, MLH1, TRAF7, BRCA2, NOTCH1, CIC, CASP8, NF2, CDC73, ATM, CYLD, PHF6, SETD2, SMARCA4, CDKN2A, STAG2, STK11, SMARCB1, GATA3, SOCS1, VHL, PRDM1, ARID1A, DAXX, PTCH1, CDH1, RB1, ASXL1, TP53, BCOR, ACVR1B, RNF43, ARID1B, FBXW7, SMAD4, APC, PBRM1, TNFAIP3, BRCA1, CEBPA, NCOR1, SMAD2, MSH6, EP300, RUNX1, MEN1, MSH2, ARID2, PTEN, TET2, MAP3K1, B2M, CREBBP, FUBP1, KDM5C, PAX5, TSC1, ATRX
